Source: Rummagene, which extracts columns of genes from supplementary tables. Genes are given as human symbols even where the study used another organism, and not in the table's order.

Genes (20): BCL2 HSP90AA1 TNF MTOR NFKB1 HIF1A KDR IL2 CASP3 PTGS2 HSP90AB1 TLR4 EGFR ITGB1 TP53 MMP9 SRC STAT1 CXCR4 GSK3B
Column: fnut-12-1518525.nxml-Table_3-Name

Paper: PMC11807822
